Paper: PMC12808752
Gene lists read by software from the paper's tables and supplementary files (Rummagene). Names were converted to human gene symbols, whatever the organism studied; row order is not kept.

Column: 44321_2025_357_MOESM3_ESM.docx-0-Reagents_and_tools_table
Genes (48): AZGP1, BAG6, BST2, CCL1, CCL11, CCL13, CCL15, CCL16, CCL23, CCL24, CCL27, CCL28, CCL4, CD69, CXCL1, CXCL10, CXCL13, CXCL16, CXCL2, CXCL3, CXCL5, CXCL6, CXCL8, CXCR6, EHMT2, EOMES, ITGA1, ITGAE, KLRK1, KMT2E, KRT23, MICA, MICB, NCAM1, NCR3, NCR3LG1, NOX5, PPBP, RAET1E, RAET1G, RAET1L, SERPINA1, SLAMF7, TBX21, TGFB1, ULBP1, ULBP2, ULBP3

Column: 44321_2025_357_MOESM5_ESM.xlsx-TAB_1-Gene_Symbol
Genes (10): AOC2, CNTN4, LGALS8, STOX2, TEC, ZBTB8B, ZNF155, ZNF420, ZNF501, ZNF525

Column: 44321_2025_357_MOESM5_ESM.xlsx-TAB_2-Gene_Symbol
Genes (27): ACSL5, ARHGAP4, AZGP1, B9D2, BST2, C8orf44-SGK3, CASP1, CD79A, DENND2D, DES, GCNA, GJC3, GSTA2, KRT23, MYO18A, NOX5, NT5M, PLB1, QPCT, RDM1, RLBP1, SERPINA1, SLAMF7, SULT1C2, TCN1, TMPRSS5, ZSWIM9

Column: 44321_2025_357_MOESM5_ESM.xlsx-TAB_3-Gene_Symbol
Genes (37): ATF3, CHAC1, DDIT4, ELOVL2, GPR85, KCNJ4, KIF1A, KISS1R, MATK, PCDHB12, PLPPR3, SESN2, SLC7A11, SLCO5A1, TNFRSF11A, VSIG10L, ZFP82, ZNF285, ZNF320, ZNF347, ZNF382, ZNF419, ZNF43, ZNF470, ZNF492, ZNF530, ZNF547, ZNF550, ZNF568, ZNF569, ZNF583, ZNF585A, ZNF736, ZNF772, ZNF844, ZNF879, ZSCAN18

Column: 44321_2025_357_MOESM5_ESM.xlsx-TAB_4-Gene_Symbol
Genes (70): AKAP9, ANKRD12, ANKRD26, AZGP1, BOD1L1, BST2, BTBD8, BTK, C1orf116, C3orf80, CARMIL3, CD79B, CEACAM1, CENPE, CENPF, CEP290, CFI, CTSS, DNAJC2, DOK5, ECM1, EEA1, EIF5B, ESF1, FAM184A, FCGR2A, FCRLA, FSTL5, GOLGA4, HCN1, HLA-DPA1, HLA-DRB1, HMGN5, IFI16, IFT74, IGFBP3, KIF20B, KRT23, KTN1, LAMB3, LARP7, LDB3, MAPK10, MKI67, MPZ, MTCL3, MUC7, NCKAP5, NOX5, NSRP1, PCDH1, PGAM2, PPIG, PTPRM, PTPRR, RAD50, RBM25, RCAN2, RUNDC3A, SELENOP, SERPINA1, SLAMF7, SPACA1, SSX1, TKTL1, TPR, TRIM51, TTLL6, UACA, ZC3H13

Column: 44321_2025_357_MOESM5_ESM.xlsx-TAB_5-Unnamed_0; 44321_2025_357_MOESM5_ESM.xlsx-TAB_5-Unnamed_3
Genes (6): AZGP1, BST2, KRT23, NOX5, SERPINA1, SLAMF7
